Paper: PMC3219601
Source: Rummagene, which extracts columns of genes from supplementary tables. Genes are given as human symbols even where the study used another organism, and not in the table's order.

Column: pgen.1002368.s018.xls-Estradiol_Effect-Unnamed_2
Caption: reveals that PBX1 is significantly co-expressed with ERα (co-expression coefficient 0.7784 using probe 205253_at) (**Table S1**)  Gene coexpressed in the NCI60 cancer cell lines with PBX1.(XLS)  Click here for additional data file
Genes (30): GPATCH2, PRUNE1, HEATR6, PBX1, DCLRE1B, DSCAM, SLC6A14, H2AC8, APPBP2, P2RY2, SLC7A2, SUSD4, WWOX, ANXA9, RPS6KB1, SIDT1, ABAT, BRIP1, HIPK1, SULT2B1, FBP1, TUBD1, CNNM4, MOCS3, SLC22A5, TFAP2C, SLC27A6, H3C1, ESR1, TPD52L1

Column: pgen.1002368.s019.xls-Sheet1-Unnamed_4
Caption: of PBX1 reveals that a 71% of estrogen-induced target genes are dependent on PBX1 (**Table S2**)  Microarray analysis of genes significantly changed between control and estradiol stimulation (pvalue<0.01).(XLS)  Click here for additional data file
Genes (236): RAB31, SLC25A19, UBA1, RNF150, MATK, PABPC1, PLD6, CABLES1, DMWD, ABCA3, TRAFD1, CXCL12, GRB7, TMEM17, CNOT3, MAP6D1, PPP1R14B, GRAMD2B, CABIN1, CTDSP1, GSTM1, C1QTNF6, MED25, SGK1, L1CAM, UCK2, GTF3C1, TIMM8A, HYDIN, CSTF2T, GRHPR, FOS, CLPTM1, LMNTD2, TTC31, RCN2, LY6H, MIB2, TRAF7, SUMF2, CDK6, IGFBP4, TENT5B, ANO8, MARVELD1, TRERF1, POFUT2, ENC1, ZNF740, NHERF1, PPL, OAS1, ACSF2, PIK3C2B, TSC22D2, DGKA, MKRN2, SCMH1, CALCR, FJX1, SERINC2, CA12, ATAD2, CLSTN1, ALDH3B1, TCAF1, VPS41, SH3BP4, ACHE, DLGAP5, CMTM6, UPK3B, TRIOBP, GLA, RCL1, ZNF239, TRIM24, ADRA2C, VWF, ZNF69, MID1IP1, RRS1, ID1, CYP26B1, EHBP1L1, SKA2, BTG2, GALNT4, SREBF1, GEMIN4, BAIAP2, PGR, LMAN2, RPP40, MICB, HSPE1, IFI6, ID2, ACAD11, RWDD1, SGK3, ANKRD50, OSGIN1, ARSD, INPP5E, IFT20, MRPL15, TRAPPC14, MAK16, SMTN, GDE1, CDH26, AP5S1, SLU7, SMARCC2, PPP1R35, FAF1, RTL10, PAK1IP1, STC2, MYB, AMD1, TSPYL2, PUS1, DHX37, IFI27, AEN, UBE2E3, SH2D4A, IDUA, PLEKHM1, IP6K1, RNF43, AMH, FOXC1, MBOAT1, NFE2L2, MRPS18B, ARL6IP6, CLDN9, ABCA2, ELF1, ADSS1, TICAM2, SAMD9, ITGB4, KRT13, DDX21, LTBP4, ADAT3, KCNJ8, AGR3, METTL1, SVIL, SMG9, XRCC2, XBP1, NR1H2, COA7, FZD2, SCN1B, TMEM250, ASB13, C22orf39, WDR74, PEX11A, GREB1, MSX2, APPBP2, PWWP2B, SETD1A, SAFB2, GNB2, NOP16, GLRX2, ACP2, F8A3, COL9A2, ITM2B, RARA, ISG15, GRHL3, GPR68, FGF18, FOXO3, RET, HEY2, URB2, PDCD2L, MYO1C, BTBD6, PCDH7, SCYL1, FAM20C, MYC, HDAC2, AKAP1, HCAR1, POLR1B, KCNF1, CHKA, KCNK6, RHOU, EXO5, ISG20, CAMK1, EEIG1, SLC2A1, CLCF1, ADGRG1, STUB1, ABI2, ING3, TFAP4, HOXB7, TIFA, EIF6, NIP7, PPRC1, BRI3BP, GPAM, PTPRE, SLC7A5, ARMC7, NOXA1, PRRT3, TMUB1, BIN1, TRADD, FUT4, ALDH1B1, PNKD, RAPGEFL1, SNAPC4, TFF1, HSPB8
